Paper: PMC7036178
Source: Rummagene, which extracts columns of genes from supplementary tables. Genes are given as human symbols even where the study used another organism, and not in the table's order.

Column: 12967_2020_2273_MOESM2_ESM.docx-0-Gene
Caption: RPPA analysis was carried out as previously described by us [**2**]  Additional file 2: Table S3. Cancer Genome Interpreter mutation analysis of the mutations identified in solid tumour samples analysed in our study
Genes (28): ERBB2 PTPN11 BRAF MAP2K1 STK11 MYC FGFR2 FGFR1 HRAS RB1 IDH1 AKT3 FBXW7 GNAQ KRAS MAP3K13 GNAS PIK3CA CTNNB1 NRAS CDKN2A MAP2K2 AKT1 FGFR3 CDK4 GNA11 KIT PTEN

Column: 12967_2020_2273_MOESM1_ESM.docx-0-AKT1
Caption: was used for identification of hotspot, potentially clinically relevant nonsynonymous somatic mutations (Additional file **1**)  Additional file 1: Figure S1. Breakdown of tumour types in A. Colorectal B. Lung and C. Breast tumour cohorts. Table S1. List of mutations analysed using the Agena MassArray technology. Table S2. Somatic mutations tested subdivided by pathway. Table S4. Antibodies used for Reverse Phase Protein Array (RPPA), including the company from which it was purchased, the catalog number, the host species and the dilution at which it was used. Table S6. Somatic mutation status in samples taken from two different regions of the same primary tumour. Samples identified in one sample but not in the other are identified in bold print. Table S7. Somatic mutation status of primary and matched metastatic tumour samples. Samples identified in one sample but not in the other are identified in bold print. Table S8. Frequency and co-occurrence of somatic PIK3CA and KRAS mutations in solid tumour samples
Genes (45): FGFR1 DDR2 PTPN11 NRAS PDGFRA SRC RET HRAS CDKN1B MAP2K1 AKT3 CDK4 NCOR1 RB1 FGFR3 GNA11 CDKN2A PIK3R1 TBX3 PTEN PIK3CA APC FBXW7 STK11 AKT2 IDH2 FBXO4 EGFR BRAF KIT MAP3K13 VHL ALK FGFR2 IDH1 KRAS MYC MET SOS1 GNAS ERBB2 GNAQ MLH1 MAP2K2 CTNNB1

Column: 12967_2020_2273_MOESM1_ESM.docx-1-Genes
Genes (5): APC IDH1 TBX3 FBXW7 CTNNB1
